Paper: PMC544347
Gene lists read by software from the paper's tables and supplementary files (Rummagene). Names were converted to human gene symbols, whatever the organism studied; row order is not kept.

Column: 1471-2148-5-2.nxml--gene
Caption: STA processes correctly placed the root in 8 and 6 genes respectively, out of 1**3**  Human, mouse, chicken and frog Log-likelihoods (rounded to closest integer) of the MLEs for five rooted trees under the nonstationary (NONSTA), stationary (STA) and reversible (REV) models. If NONSTA or STA places the root correctly, the corresponding log likelihood appears in boldAlbuminATP6ATP8CmycCOX1COX2COX3CYTBND1ND2ND3ND4ND4LND5ND6
Genes (13): MT-ATP6, MT-ATP8, MT-CO1, MT-CO2, MT-CO3, MT-CYB, MT-ND1, MT-ND2, MT-ND3, MT-ND4, MT-ND4L, MT-ND5, MT-ND6
